Paper: PMC10655525
Source: Rummagene, which extracts columns of genes from supplementary tables. Genes are given as human symbols even where the study used another organism, and not in the table's order.

Column: MGG3-11-e2243-s001.docx-0-Gene_region
Caption: 4 (9%) chromosomal rearrangements and 1 (2%) mitochondrial variants were identified (Supporting Information Tables **S1**)  Data S1  Click here for additional data file
Genes (23): ALPL, ANKRD11, ARSA, CACNA1A, CHD2, CNKSR2, DEPDC5, DUOX2, FBXO7, KCNH1, KCNMA1, KIF1A, KMT2A, MECP2, MTHFR, NAA15, NHLRC1, POLG, SLC4A4, SMARCA4, TBR1, WDR45, ZC4H2

Column: MGG3-11-e2243-s001.docx-1-HI_TS_genes
Caption: 4 (9%) chromosomal rearrangements and 1 (2%) mitochondrial variants were identified (Supporting Information Tables **S1**)  Data S1  Click here for additional data file
Genes (9): CDKL5, EHMT1, FLNC, KMT2B, NUS1, PCDH19, PMP22, PRRT2, SCN2A
